Paper: PMC11335891
Source: Rummagene, which extracts columns of genes from supplementary tables. Genes are given as human symbols even where the study used another organism, and not in the table's order.

Column: 41598_2024_69171_MOESM3_ESM.xlsx-Table_S1_173_shared_gene_table-Unnamed_0
Genes (172): BRD2, ACVR2A, RNF207, TXNL4B, IFT27, HERC6, CXXC5, NNMT, PIK3R3, NEURL1B, ZNF12, OGA, ETV1, FAM114A1, C1R, HMGCS1, TCF12, PRRT2, DSE, PALLD, FOXF2, ABHD11, SURF1, AHNAK, MBTPS1, IER5L, OSBPL6, NOTCH2, R3HCC1L, PIR, SNX33, C18orf54, RBBP6, TSC22D3, IGFBP3, HSP90B1, S1PR3, UCHL1, KLF9, RHOB, SLC30A1, CDK8, GPRC5B, PCOLCE2, IRX5, MSL1, GNB3, ZNF319, SETBP1, ARHGEF39, GLB1L, BCOR, SSBP4, SOX4, IRS1, ATP10D, SAMD4A, P2RY11, EPSTI1, RASAL2, FAT4, ZNF44, ZIC1, CCNG2, PYCR3, NFIL3, MANF, FOXJ2, FAM3C, UBE2H, IFIT2, DOK3, PAFAH1B1, ARRDC3, PNMA2, OSR2, IRX3, GFOD1, IL7R, CD59, KLHL24, COPG1, NFIB, CACHD1, KDELR3, PKIG, GRB10, AHDC1, TRIM8, MMAB, SERPINI1, KCNG1, CDC42EP1, LRP8, SMAD6, CACNA1C, SMAD3, JUN, ANKRD42, PPM1L, DUSP16, MEX3B, SLC8A1, SLC16A9, SLC39A11, SLITRK6, ABCA1, RAB23, SIM1, SOX9, PNPLA3, FGF2, ZNF146, FADS1, DHCR7, AJUBA, KRCC1, CDK6, LDLR, NRIP1, SPCS3, CD83, PDE4DIP, TLR3, TLE4, MID1IP1, FOSL2, ACTA2, HEXIM1, JUNB, CNKSR3, NIPSNAP1, SSBP2, S1PR1, RNF4, FDFT1, SAP30, ATOSA, PHF23, FOXC1, CES2, MYOCD, IPMK, POGLUT2, RBMS3, KRT18, ZNF442, ARF6, HECA, HEY1, FBN1, TMEM200A, MAFB, KHDRBS1, LUZP1, GAB1, UPF3B, TOB2, PSMC1, TLE1, CCDC102B, TNRC18, F2R, SMAD1, MEPCE, EP300, FILIP1L, TRIM26, COL13A1, PIGP, SH3RF3, ELF1

Column: 41598_2024_69171_MOESM3_ESM.xlsx-Table_S1_173_shared_gene_table-Sorted_by_DDR_adjusted_P-values_in_Saos2_smallest_to_largest_values_Padj_values_of_0_00E_00_are_1e-305
Genes (173): SMAD6, CD83, SLC8A1, DHCR7, F2R, S1PR3, KHDRBS1, GAB1, S1PR1, SETBP1, IGFBP3, FAT4, CACNA1C, RNF207, TRIM26, IPMK, TLE4, ZNF44, ARF6, KRCC1, SSBP4, SMAD1, UBE2H, UCHL1, GRB10, IL7R, RNF4, HEY1, C18orf54, RBMS3, DSE, SLC30A1, ZNF146, KRT18, MID1IP1, SLC39A11, RAB23, MAFB, MEPCE, CCNG2, JUNB, JUN, EP300, TLE1, FOXC1, C1R, DUSP16, CNKSR3, NFIB, PKIG, P2RY11, SLITRK6, MANF, FAM3C, FILIP1L, ZNF442, NRIP1, DOK3, SLC16A9, FOSL2, ZNF319, NIPSNAP1, MYOCD, HECA, ACVR2A, FOXJ2, TXNL4B, TLR3, HERC6, PIR, TNRC18, PHF23, MBTPS1, IFIT2, POGLUT2, GPRC5B, KLHL24, ATP10D, NFIL3, ETV1, SH3RF3, BCOR, KDELR3, SPCS3, LDLR, LRP8, ARHGEF39, PIK3R3, OSBPL6, ANKRD42, PRRT2, SAMD4A, ABCA1, TRIM8, PALLD, OSR2, EPSTI1, ACTA2, RBBP6, CACHD1, SERPINI1, FDFT1, IER5L, ARRDC3, MMAB, GLB1L, CDK8, SSBP2, PYCR3, MT-ND6, NNMT, FGF2, RASAL2, IRS1, PCOLCE2, SOX4, HMGCS1, AHDC1, GNB3, PDE4DIP, CD59, CXXC5, ELF1, FAM114A1, LUZP1, TCF12, MEX3B, PIGP, NOTCH2, IFT27, FBN1, AJUBA, TSC22D3, KCNG1, R3HCC1L, CDK6, NEURL1B, KLF9, HEXIM1, OGA, FADS1, SNX33, ZIC1, TOB2, TMEM200A, HSP90B1, SIM1, ABHD11, PSMC1, RHOB, MSL1, BRD2, CDC42EP1, COL13A1, ZNF12, ATOSA, FOXF2, SAP30, SURF1, CES2, PNMA2, PPM1L, IRX3, AHNAK, PNPLA3, COPG1, IRX5, SOX9, UPF3B, GFOD1, SMAD3, CCDC102B, PAFAH1B1

Column: 41598_2024_69171_MOESM3_ESM.xlsx-Table_S3_NRF-KEAP_axis-Unnamed_1
Genes (19): ME1, HMOX1, GSTM4, TXNRD1, ABCB1, NQO1, SLC1A5, ABCC2, GCLM, G6PD, ABCC1, PRDX1, KEAP1, CAND1, TXN, GSR, NFE2L2, GCLC, CUL3

Column: 41598_2024_69171_MOESM3_ESM.xlsx-Table_S3_NRF-KEAP_axis-Sorted_by_DDR_adjusted_P-values_in_Saos2_smallest_to_largest_values_Padj_values_of_0_00E_00_are_1e-305
Genes (17): ME1, SLC1A5, PRDX1, G6PD, ABCC1, NQO1, ABCC2, GCLC, CAND1, KEAP1, CUL3, HMOX1, TXNRD1, GCLM, GSR, TXN, GSTM4
